Paper: PMC10005861
Gene lists read by software from the paper's tables and supplementary files (Rummagene). Names were converted to human gene symbols, whatever the organism studied; row order is not kept.

Column: IJI2023-4251299.nxml--DEG_smokers_vs_nonsmoker
Caption: 23 genes and compounds found in environmental tobacco smoke (ETS) can be seen in **Table 2**  Relationship between smoking-associated genes with biologically and toxicologically active compounds in ETS. Biologically and toxicologically active compounds data obtained from CTD [16]ARG1BAXBECN1CSF2CTSSCYBBGPX3HDAC2IL1BND6PRDX1SOD1SPP1TKTUBB
Genes (23): ARG1, BAX, BECN1, COX5A, COX5B, CSF2, CTSS, CYBB, FOXO3, GATA4, GPX3, HDAC2, HDAC6, IDH1, IL1B, MT-ND6, PRDX1, SKAP2, SOD1, SPP1, TKT, UBB, UQCRC2

Column: IJI2023-4251299.nxml--Gene_symbol
Genes (15): ARG1, BAX, BECN1, CSF2, CTSS, CYBB, GPX3, HDAC2, IL1B, MT-ND6, PRDX1, SOD1, SPP1, TKT, UBB
